Gene lists read by software from the paper's tables and supplementary files (Rummagene). Names were converted to human gene symbols, whatever the organism studied; row order is not kept.

Genes (7): IL4, IL6, IL2, IL10, IL17A, IL1B, IL5
Column: medi-103-e38929.nxml-Table_4-Project_1

Paper: PMC11398787
